Paper: PMC9468961
Gene lists read by software from the paper's tables and supplementary files (Rummagene). Names were converted to human gene symbols, whatever the organism studied; row order is not kept.

Column: IJB-8-3-581.nxml--Primer
Caption: **Table A.1**  Oligonucleotide primers used for qRT-PCRb-actinCYP1ACYP3AAATTATAlbuminTransferrinASGPR1CK-18
Genes (5): ASGR1, CYP3A4, KRT18, SERPINA1, TAT
